Source: Rummagene, which extracts columns of genes from supplementary tables. Genes are given as human symbols even where the study used another organism, and not in the table's order.

Genes (9): C5 C3 C7 RLN2 C4A ID1 HMX1 C6 C2
Column: ijerph-19-14961.nxml--Indicators
Caption: with their respective variables/indicators are listed in what follows and can be found in **Table 1**  Overview of OxCGRT IndicatorsIDC1C2C3C4C5C6C7C8E1E2H1H2H3H6H7H8

Paper: PMC9690946
